Paper: PMC8787135
Gene lists read by software from the paper's tables and supplementary files (Rummagene). Names were converted to human gene symbols, whatever the organism studied; row order is not kept.

Column: Table_1.xlsx-Human-Gene_Name
Caption: only identified in the infection group but not the mock infection group (shown in **Table S1**)  Click here for additional data file
Genes (57): PCYT1A, PTGS2, LYAR, DMD, SKIC8, RPUSD2, TRIM21, GPATCH3, SAMD9, FNBP1, KIFBP, NT5E, TPP1, DYNLT1, RNMT, OGFR, RRP7A, LEMD2, PXN, RER1, STAT2, ATRX, ERC1, MT-ND3, SDC4, SPR, MT-ND1, MALT1, HIBCH, MRPL27, ISG20, MSLN, CDC42BPB, IER3IP1, ACTL10, TNFAIP2, MAP7D3, ALDH1A1, THUMPD3, AKAP12, CTSL, DIP2B, MPRIP, CSF1, CXADR, ICAM1, OAS2, SERPINE2, IRF9, MID1, SMARCC1, VPS13C, SACK1C, ANK2, DNPEP, RIPOR3, CDC23
